Paper: PMC2738326
Source: Rummagene, which extracts columns of genes from supplementary tables. Genes are given as human symbols even where the study used another organism, and not in the table's order.

Column: IJCCM-12-181.nxml--Cytokines
Caption: their biological responses into pro- or anti-inflammatory cytokines, depending on their effects on immunocytes [**Table 1**]  Cytokines and their role[6–84344]IL-1IL-2IL-4IL-5IL-8IL-12IL-10IL-3IL-7IL-9IL-11IL-13IL-14IL-15IL-17IL-18IL-19IL-21IL-22TNFsResistinAdiponectin
Genes (14): IL10 IL11 IL13 IL15 IL17A IL18 IL1B IL2 IL22 IL3 IL4 IL5 IL7 IL9
